Source: Rummagene, which extracts columns of genes from supplementary tables. Genes are given as human symbols even where the study used another organism, and not in the table's order.

Genes (520): KLHDC3 PDGFRB AGAP9 RGS18 TSC22D3 CGNL1 ST6GAL2 SDC1 SCLT1 NPTX1 SPRR2F BIN3 OR56A4 GBX2 LAMB2 EPYC DIPK2A ZBED6 MYL7 FAAP24 GAL3ST4 REC8 CD300C PRSS37 SLITRK4 CDH6 FAM156B SYT11 AFP SEMA6A NAA40 CIC NMRK2 DGCR2 TRPV2 TENM2 MAPT TAF7L LMAN2 CNTROB SLCO1B3-SLCO1B7 ATOH7 B3GALT4 CMPK2 TMEM101 PCDHB13 RS1 GNB5 MAPKAP1 ZNF777 OXCT1 XAF1 SPAG16 SEPTIN4 OSR2 KCNK9 QRICH2 TRABD PRR9 RNASE1 DDX28 CLDN18 OLFML2A CBY1 KRABD4 OLFML2B OR4F15 ZIC3 ALDH1L2 MAOB SPOCD1 HHIP ZBTB37 BUD13 SOX4 GSTA1 EGR2 SFXN3 PIWIL3 ADIRF SKIDA1 DPF2 SPC24 SPSB2 NUPR1 CCDC169 ZNF233 RGS5 NLGN3 THOC3 MRI1 KCND3 MT1HL1 IFIH1 MCUR1 NOTCH3 DDX46 GYG2 NPIPA9 NPHP4 OPHN1 OGDHL CPZ MSRB3 CHST10 SEPHS2 ATG9B CSF3R ADCY2 FOXL2NB ARMC5 CALML4 NDUFB11 ANKRD18A GPER1 KRT8 ADAMTSL4 SLC52A1 POLM SPON1 CCL26 OR56B2 COL6A1 FADS2 ZFP41 FBXL19 ACTG2 USP39 XK ID4 FBXW8 OGA SLC67A1 ARHGEF2 COXFA4 SCPEP1 CCDC183 NECAP2 NTN1 LRRC19 IL11RA SEL1L3 MBD6 XRCC2 LY75-CD302 CUZD1 CHL1 ARL8A PTPRB TNFRSF10A FABP3 IFNW1 GLT8D2 RPS10-NUDT3 KLHL17 ATP2A1 RIPK2 WNT9A SACK1D TUBG2 CEND1 MYCBPAP N4BP2L1 FER1L5 INHBB ZNF71 EPPIN EGR4 ABCA10 TUBGCP5 ODAPH BEX1 SSU72L2 CLDN11 PRDM15 KLF17 ACADM C21orf58 DPYD MTHFSD TGFB1 CALHM2 DEPP1 CLDN16 PRR20G NOS3 CALHM5 SEMA6D ZCCHC12 HLA-DMA HMG20B PTX3 NNMT HTR1D ZNF383 SPAG4 AADAT CREB3L1 RIC1 TMEM41A CARD16 MGAM2 ZNF45 NEUROD1 ARHGEF19 SMAD9 ANKRD18B TTLL7 NME5 CASS4 RNF215 SULT1C4 LMNB1 BCO2 LRRC57 WIPF3 MZF1 SPG21 KLHL9 SHOX PARP3 IKZF2 PTGS2 KLHDC8A CDH4 BRINP3 HES6 IRS4 DDX50 SLC6A15 LHX6 LAT LRATD1 TGM2 ACTA1 TFAP2E C7 MUC3A TTC21A EDC4 PSD4 CAPNS1 NLN TSHZ3 TRIB3 SBK3 SNTB1 MTUS2 CCDC102A DNAJC28 CFAP97D1 SEC14L2 RASL10A TRIM29 JHY ANKIB1 RHBDF1 COL16A1 ZNF816-ZNF321P DOK2 GPR26 ANKMY1 ODAD2 THBS3 PFKFB3 FXYD5 TCAF2 S100B ZNF445 LRRN1 CTSO ZNF66 RCAN3 GNG11 MAGEA9B TFDP1 DZIP1L GUCY1B1 FAM47E-STBD1 ZNF671 CBFA2T2 PCED1B WDR90 RPL22 GRM3 NPR3 RHBG DDX19A HTR2B COL21A1 IL33 SLC1A3 TBX5 SRGAP1 MICU3 MFN2 RGPD3 TMEM140 TNFSF4 TMEM201 GLRB DEPDC5 RIMS1 GLMN MYBPC1 KCNJ6 ABCB1 MOXD1 CHSY3 SH3PXD2B RGS8 ZDHHC16 FUCA1 CNN2 TTLL9 HMGCS2 MAGIX CAVIN4 INKA1 BIRC5 KCNMB3 KRABD3 MAGEA3 ZFAND3 MUCL1 KCNMB2 CCDC160 ACTA2 SLC45A1 MMP9 CD244 MRM2 C19orf73 LDAF1 CCIN KIFC1 CELF5 SPATA31H1 CAPS SLC25A33 MXRA8 C1QTNF7 MYO15A HAAO MADD PTCHD1 ALDH3A1 ALPK2 HDAC4 TYW1 TERB1 ZNF175 MOB3C COL8A2 RABL2A EMC8 TFPI2 PCK2 COL6A2 SULT1A1 PRRX2 H2BC5 CHST4 DUSP26 CYP2U1 MARCHF10 ATG16L2 NBPF19 YIPF6 MIXL1 CHGB ITLN2 CXXC1 KRT18 SPAAR DGKG SETD1B GCM1 ERVW-1 MTCL2 MAGEA9 CHERP ARPC5L AKR1B15 PTPDC1 MRAP HYDIN CD52 RXFP1 EEPD1 ZMYM3 SERPING1 ARL9 FAM228B MLX CRIP2 CLCN3 RNF43 LAMA1 MEIOB DCAF12L2 CRIP1 FRMPD4 CDC50B ZNF177 PSG1 PARD6A ATP2C2 POU3F1 TAGLN CLIP2 SLC15A2 SH2D3A SNURF SHROOM4 C19orf33 ITPRIPL1 SEMA5B XPNPEP3 MT1H FBXO32 SCN1B NPIPB6 CPNE4 SNX33 TFAP4 SLC22A5 CASR SLC47A1 TPPP3 ITGA11 KLHDC8B ATOSB HEXIM2 MAGED4B EDEM2 TNK2 H1-8 FASLG TMEM176A GHR KRT19 RCC1 MRPL4 PARD6B IL24 PYCARD LGALS9 LIMS3 OR9H1 SIGLEC11 DACH2 TTLL3 KCNJ16 ATN1 MCEE FANK1 THAP11 HLA-DOA COL1A2 FOLR1 GRIN2A C6orf163 WNK2 SLC37A1 VSNL1 ST3GAL3 AQP11 MAGEL2 OASL TRIM32 RTL4 RBM15 P3R3URF-PIK3R3 TNS4 RBP4 SPTSSB HSPA2 KICS2 KNDC1 VANGL2 SRGAP2B GIGYF1 ARMCX5-GPRASP2 NKAIN2 SLC12A7 RNF217 DNASE1L3 OR2M4 MAP3K5 P4HA1 ZSCAN10 FGFR1 STAT5B TUBB2B KL BCL10 TNIP3 ZNF726 ATRN PMM2 EDDM13 PLAU OR10D3 INPP5J IFNG MPRIP IGF1R TUSC1 NRK SLFN5 CEACAM21 TMEM62 GPD1 PABPN1L TP53TG3F TSPAN8 FRRS1L SUMF1 GBP4
Column: 41467_2025_63011_MOESM3_ESM.xlsx-gsa_result-Unnamed_1

Genes (521): MGAM2 SERPING1 EPYC RBP4 TENM2 N4BP2L1 THBS3 TMEM101 SH3PXD2B BUD13 TRIB3 GAL3ST4 C6orf163 SEPHS2 GPER1 HTR1D RIC1 FAAP24 SPAAR FASLG OR56B2 CEACAM21 SOX4 SLCO1B3-SLCO1B7 CLCN3 FABP3 CALHM2 PFKFB3 RHBDF1 SEMA6D MAGEA3 MARCHF10 CAPNS1 FUCA1 ZNF816-ZNF321P TNS4 RIMS1 SLC6A15 RGS5 XRCC2 C19orf33 TFAP4 SUMF1 NPR3 DOK2 TP53TG3F ZNF383 TGM2 IKZF2 FBXW8 FAM156B KLHDC8A C19orf73 HTR2B CRIP2 NPIPB6 TRPV2 SIGLEC11 FGFR1 CCDC102A OR4F15 MAGEA9B CELF5 COL6A2 ITGA11 MAP3K5 PTCHD1 KLHL9 PLAU PSG1 TUBB2B GBP4 MAGIX PCDHB13 MAPKAP1 GBX2 LRRC57 PRR20G PRDM15 RIPK2 PABPN1L C21orf58 KRT8 TMEM41A ABCA10 GSTA1 GPD1 GRIN2A EMC8 KLHDC3 MCUR1 NNMT BIN3 NPIPA6 ZBTB37 THOC3 EEPD1 ACTA2 MOXD1 CEND1 LMNB1 COL16A1 SPC24 CRIP1 SCN1B WNK2 SLC12A7 SLC45A1 IGF1R COL8A2 TTLL7 YIPF6 CIC PSD4 FER1L5 CD300C CSF3R RGPD3 TNIP3 MBD6 ANKMY1 PTPRB NME5 MAPT KLHL17 CALML4 ABCB1 ST6GAL2 SPRR2F CD244 C1QTNF7 CCDC160 MAGEA9 SPON1 MRI1 CAVIN4 KLHDC8B NOS3 HES6 POLM XK SLC67A1 SRGAP1 WIPF3 TNK2 HMG20B DDX46 AKR1B15 FANK1 PRSS37 EDDM13 TUSC1 OR9H1 DDX19A NRK SDC1 MSRB3 TMEM176A MEIOB COL1A2 KCNJ16 ATN1 LRRN1 IRS4 ZSCAN10 FADS2 RNASE1 H2BC5 DNAJC28 ANKRD18A ZFP41 DUSP26 CALHM5 LMAN2 STAT5B SLFN5 LAMB2 SLC25A33 RPS10-NUDT3 FRMPD4 CFAP97D1 S100B KCND3 IL24 GNB5 CCIN SHOX SHROOM4 ZNF71 MYCBPAP EDC4 KIFC1 OR10D3 MCEE RNF215 ATOH7 TRIM29 GUCY1B1 ZMYM3 CDC50B HYDIN SKIDA1 FAM228B CASS4 RPL22 CCL26 TAF7L OGA SPOCD1 DEPP1 ZNF726 EDEM2 TTLL9 TNFRSF10A TYW1 ALPK2 MT1H DGKG SEPTIN4 KRT18 SRGAP2B GLRB ATRN MRM2 SPAG16 ARMC5 TFPI2 QRICH2 MIXL1 LAT CLDN18 P3R3URF-PIK3R3 CDH6 MAOB MYBPC1 NBPF19 KNDC1 CNN2 MAGED4B RTL4 PTX3 ITPRIPL1 RNF43 ARPC5L ITLN2 TTLL3 TSHZ3 LRATD1 MTUS2 CNTROB TERB1 ZDHHC16 XPNPEP3 KRABD3 ANKRD18B BCL10 DGCR2 CD52 PDGFRB OSR2 SNX33 SLC52A1 TBX5 KLF17 ALDH1L2 CBFA2T2 OXCT1 ARL9 SCLT1 SPTSSB VSNL1 MRAP PCED1B DPYD ACTG2 TMEM62 SULT1A1 ZIC3 ZCCHC12 WNT9A CMPK2 CHSY3 NLN COL21A1 CDH4 TFAP2E HEXIM2 MLX DNASE1L3 TUBG2 PARD6A SMAD9 CXXC1 SYT11 OR2M4 HAAO SLC15A2 TCAF2 LOC102724737 KICS2 EGR2 TMEM140 ADAMTSL4 RHBG ERVW-1 GLMN B3GALT4 AFP XAF1 GCM1 MADD TMEM201 CGNL1 RCC1 DZIP1L LIMS3 CBY1 NPTX1 SEMA6A GNG11 INPP5J MOB3C CLDN16 FBXL19 ACADM CHERP CLDN11 JHY ATP2A1 ODAPH SLITRK4 TGFB1 EPPIN CPZ DEPDC5 MRPL4 CLIP2 FAM47E-STBD1 IFNW1 KL LGALS9 WDR90 EGR4 INHBB CARD16 NOTCH3 IL11RA ZNF66 LAMA1 SLC1A3 IFIH1 SEC14L2 MICU3 ADIRF ATOSB GLT8D2 KRT19 RGS8 NUPR1 DCAF12L2 BEX1 ARHGEF19 TFDP1 LHX6 BCO2 C7 MZF1 TSC22D3 SPAG4 PARP3 PARD6B SLC37A1 ZBED6 TPPP3 SNTB1 CCDC169 ZNF45 DIPK2A PYCARD KRABD4 ADCY2 SCPEP1 SSU72L2 AADAT DDX50 TTC21A HLA-DOA BIRC5 PCK2 PMM2 HSPA2 MFN2 OLFML2B CREB3L1 IL33 NDUFB11 ST3GAL3 SBK3 KCNJ6 ZNF177 KCNK9 FXYD5 GIGYF1 RABL2A ARHGEF2 NECAP2 CAPS MAGEL2 RS1 MMP9 TNFSF4 LRRC19 CASR CCDC183 RNF217 ZNF233 NPHP4 SEMA5B GRM3 MTHFSD ZNF777 THAP11 USP39 ZFAND3 REC8 OASL INKA1 ACTA1 RASL10A FOXL2NB SPSB2 SPATA31H1 NAA40 PRRX2 ARL8A IFNG MYO15A DDX28 ID4 CHST4 HMGCS2 SETD1B LOC128125816 SPG21 OLFML2A GYG2 HHIP TRABD GPR26 NTN1 MPRIP FRRS1L ATP2C2 CHST10 RBM15 PTPDC1 RGS18 NLGN3 OGDHL ODAD2 SH2D3A TRIM32 CPNE4 SACK1D HDAC4 NKAIN2 MT1HL1 ZNF445 DACH2 CTSO TAGLN OPHN1 SULT1C4 AGAP9 CHGB COXFA4 BRINP3 DPF2 MTCL2 HLA-DMA TUBGCP5 KCNMB2 AQP11 NEUROD1 ATG9B LDAF1 PRR9 FBXO32 MYL7 LY75-CD302 SLC22A5 FOLR1 SLC47A1 ZNF175 MUCL1 COL6A1 CHL1 MXRA8 VANGL2 SNURF TSPAN8 CYP2U1 ZNF671 MUC3A SEL1L3 GHR OR56A4 PTGS2 ANKIB1 SFXN3 ATG16L2 NMRK2 KCNMB3 RXFP1 PIWIL3 H1-8 P4HA1 POU3F1 RCAN3 CUZD1 ALDH3A1
Column: 41467_2025_63011_MOESM3_ESM.xlsx-gsa_result-Unnamed_12

Genes (1231): PPP1R12B QPCT CTNNAL1 DUSP14 ASB14 CHRNA3 EID1 THNSL2 ST6GALNAC2 SLC37A4 MRPS26 ACSL1 ADAMTS6 SPR MCOLN3 SLC2A12 GNL1 TMEM121 CDH6 ZNF775 GNG3 EDA2R PORCN ANKRD7 TRIB2 TNFSF10 LMO2 GPN2 FBXO17 MRO MYLIP SAMD13 ZNF668 HLA-DPB1 TRMT61A MSRB2 HLA-DOB IPO9 WDR83OS EIF4EBP3 POLR2J2 BLTP2 TM2D1 FAM133A UBE2G2 IFIT5 TFAP2E ITGA11 H2AC19 IGFBPL1 KCNS1 IL24 OVGP1 ZNF527 NEK2 COL8A2 MEDAG PPCS GPAT3 LANCL3 GRIA1 MERTK SNRPB PIGO CCDC88B ADGRE2 LRRC70 SMARCA2 RTN3 GNG7 CCN1 AAGAB EWSR1 NLRP2 KCTD9 BHLHE22 C2CD2 BNIP1 TKTL1 KLLN LRRC57 CORO7 GYG1 SLX1A PCSK6 CYYR1 HAPLN4 PHLDA2 EBP BCL2L2 TCN2 SMPDL3A TEKT5 KRABD3 IQCH H2AC1 MYOCD ZDHHC11B MRPS16 RGS8 GDF15 TRIM7 IL3RA FAM234B TSSC4 TAF9B TEAD3 ANK1 ANXA10 ARSL TBX19 OR4F15 TBXAS1 AMN CATSPER2 ATP8B1 SNX30 EPN1 TBCB LHFPL1 TMEM139 NUBPL GCNT3 DNAI4 SCYL3 ARHGAP30 ZNF154 AUTS2 SPTSSB NOP16 ABHD11 TEX30 GRB14 SPATA31F3 MMP16 ARRDC2 CYP39A1 HOXC8 ARG2 ELP5 ELP6 MYBPHL ACP6 C6orf47 LRRN4CL ALKBH5 PRRX1 NFKBIL1 PHB2 SHROOM4 ZNF687 PDLIM2 CLDN3 ENG PACRG RFXAP QTGAL ZNF311 TUBA4B ZFP62 S100A13 NPTX2 PYCR3 AIG1 MORN4 KCTD8 BEND3 NLRC5 MT1A FOXP4 RABEPK CCDC88C MYH11 NBPF20 TRIM38 HAGHL PHC2 BBLN TXNDC16 FAM177A1 DUS3L PITPNM2 MRPL3 KIAA1217 PAGE2B RABL2A SEMA5B FAM53B RAPGEF1 KLC1 PTCHD1 RGN PET117 IFNG ALDH1B1 RGS18 EFEMP1 SNAPIN APOM ZNF713 VPS9D1 ACE2 UBE2N DCTD KCNH8 ZC3H7B EDIL3 CALB1 NCK2 INSYN2A PTGES PEX12 TLL2 TRIM75 PSD4 IBTK DNAJA4 TMEM37 KLHL22 MATN1 GPR173 VWC2 REPS2 VAPB CISD3 RYK TP53I11 C19orf81 CLDN1 TTLL5 CDC42EP1 PRCP REM1 PUSL1 MC1R MT1HL1 HMG20B NUAK1 WFIKKN2 CDKN1A PRR20G SNAI3 CDKN2A SPTBN2 MICU2 PTBP3 GLI3 ZSCAN21 ZSWIM4 LDHAL6A TALDO1 THEM4 TRIAP1 COL9A3 JAK2 RAB33B FAM9C GSTT2B ALG12 RGS14 CHRNB1 JUN CNTROB NEUROD1 ZCCHC10 HSD11B1 RAP2A GNRH1 MCUR1 AK7 ING2 ITPR1 RSPO2 TP53INP2 PIGW CFAP20DC ZNF878 TCEAL5 NEK4 CCDC50 NME3 PRRG4 SIAH3 IRF7 SLC9A6 DDHD2 ACTL6A PSG5 LRRC46 H2BN1 CTNS NKD1 HDGF SLC6A16 ZNF32 CCNA1 CCN4 PDK3 SERBP1 NXPH1 INTS6 C14orf93 SFRP5 PGPEP1 BTC IRS1 APOL3 TRAF3IP3 WT1 BTG2 CHMP4C CA3 GPC6 HBEGF VAMP1 DNAH9 IL1RN MOCS2 POLR2M BCS1L NLRP5 CYB561D2 IL33 GLRB URI1 SLC29A2 GID4 WDR3 SMPD3 DLEC1 TP53I13 EBF4 KATNIP HAL BRMS1 ACSBG1 VPS51 SMO SGSM1 SMG7 HEXIM2 FBP1 MED12L PUF60 TNFRSF10D MOV10 TDRD12 SOX9 SLC25A10 TSLP PCP4L1 LIMD1 PTPN5 SLC4A4 CXCR2 STBD1 MAPKAPK3 HPS1 METTL3 KRT19 ZNF439 NAAA SLC25A33 CYP2C8 HEATR3 NANOS1 THEM5 KATNAL2 KCND3 APOBEC3B PTGER4 CD101 RASGEF1B MRPS11 NDNF PLA2G4A CCDC159 PRB1 ST6GALNAC6 TUBA3E MTHFSD SPRING1 ZNF595 CACNA2D1 CXCL12 SV2B RAD1 SGIP1 PRMT1 CA5B DHRS3 TG TASP1 ZNF208 CEP55 ACCS COMMD3 CLPX STOML3 OXTR ZNF749 IGSF10 SLC25A46 PON1 IL12RB2 RASD2 POLR1C LITAFD BIN1 RNLS MYL4 GSTA3 RCHY1 TES GCM1 ALDH3A1 RMP24 PRR23E HSBP1L1 BACC1 GET1-SH3BGR PYGL ASPHD1 ARHGEF35 METTL13 PKIA KLF8 TMEM140 CCDC190 TMEM17 NCAM1 SLC35B2 SUSD1 PICK1 TXNIP MRM2 CDC25B SPATA9 HDHD2 MTURN NFILZ AARSD1 MLH3 LBHD2 AVPI1 TPTEP2-CSNK1E DAZAP2 ABCG8 S100B ACLY HPCAL1 PTGES3L-AARSD1 TVP23B ACBD6 TMEM229B CDK19 GRAMD1B MRPL4 ACYP2 LYSMD2 ABHD17A FDX1 TXNDC9 MAGEA9 SGK3 CITED1 SERPING1 LCP1 LHX4 TUBE1 OR14C36 RIPOR1 ZNF511-PRAP1 ECHDC3 OTOP3 ZNF287 OR9H1 MDH2 ERVW-1 ZBTB33 AKR1D1 A1BG LRRTM4 TTC39B SPATA24 CCNC PCDHB14 ZNF628 TMEM177 TNFRSF6B MTM1 ABHD8 ARRB1 CLCN4 VCX3A OTUD5 MGARP ZNF45 MACROD2 ADGRG2 NUDT6 PDPN TRIM45 POLR3D LYPD6B HDC HDX CRYL1 KCNK13 MAT2A SRP14 MEIOC MMP23B AREG SLC16A2 HSD11B2 PDE5A BICD2 RPS6KA2 JOSD2 ESRP1 RHBDL3 TMEM221 MT1H FDXR UBE2J2 MTHFD1 LDLRAP1 WFDC3 COL2A1 CD24 EMD MPC1L SERINC5 FMO4 CLP1 BTG3 CYP2U1 EIF3J TMEM117 CHRAC1 CEP70 MARK3 FBXO44 FAM131C PLBD1 UBE4A POU5F2 CHST4 FBXO28 MTMR1 ZMYND11 TTC17 ANAPC16 MRAS DNAJC13 TMPRSS9 PSTPIP2 MDC1 PROK1 CDT1 CBY1 SLC14A1 JMJD6 SPATA6L GSTM1 PCDH17 PEF1 RAB6D FBXO9 SGK1 TEX13D NHLRC2 GJB7 GRIPAP1 LRRN1 AMOTL2 ZDHHC1 GAREM2 AHSA1 WNT10B SLC22A2 ZNF793 EPG5 AKR1B15 TGM4 PLAUR USPL1 N4BP1 CD99 DNTTIP1 HSPA6 CLHC1 PNMA6A RASGRP1 C4BPB CDK5 TSPAN1 SNAP25 EIF1B MEGF6 LHX2 PHETA1 NMRK1 LACC1 SCN8A RIPK1 KCNJ13 HMGN5 RASL11A CD200 CCNH MINAR1 VRK2 MAP1LC3A BEAN1 GDF10 ADGB PTBP2 PTGIS ZFYVE27 BCOR TNXB POLH IL40 SLC17A7 CCDC117 UBXN10 DIRAS1 PPP1R3G LYRM4 RGS3 GPALPP1 ZNF729 GRM5 FNDC8 RERGL EPS8L2 STXBP3 ECH1 C11orf68 GTF2IRD2 PRKCA NKAIN2 DHX29 CDPF1 CDH16 PRKCH OCRL EIF2B1 NACAD SH2D2A MRGBP CA2 IFNB1 TAF4B ZNF433 CRISP2 MIXL1 RPP25L ABHD15 KL UBE2QL1 CNOT12 CA8 SDCBP2 GLYCTK SMCO1 C2orf81 KLHL13 SOX12 ARHGEF3 ANKHD1-EIF4EBP3 TNC SEMA3B SAXO4 ACAD8 MYBPC2 NOBOX ABO RRAGC SCX SLC11A1 PINLYP PLEKHG3 EMC8 HPGD NOS3 SLFN5 PFN1 MB MAP3K14 EDN2 SLC25A18 SRI ZNF736 USP27X ARHGDIB LYVE1 ECHDC2 CCIN KCNE4 RPLP0 PDAP1 MCF2 PEX5L LDHA CCNQ SZT2 NPAS2 AAMP SUMF1 TNFRSF10B PLAC8 MSL1 SLC16A14 COL17A1 TMEM192 GPR153 CDYL ETV5 KLK4 CROCC EIF5A TNFAIP6 PPA2 MRPS18B IGFALS SERPINA3 CALN1 EREG ERLIN2 SYSRN ARHGAP42 NT5DC1 PLAU ATXN1L BBS5 GCHFR ZNF511 IL13RA1 SLC12A8 GTSF1 EID2 LYPD4 CCN5 SLC44A3 BZW2 KIFBP DNAJC5 GPR137 RORB RUNX2 CENATAC RASIP1 ABCB1 PROSER3 TREH PHKA2 COL10A1 SPATA18 NGLY1 FCMR DGKE H2AC18 SETMAR INPP4A IMPDH1 SLC39A3 YY2 ZNF334 FGF13 IFT70A GIPC2 SELENOW TYSND1 FIG4 WNT11 ATP6V0D2 OVCA2 HDAC4 PCDHA10 POSTN ZNF71 LPP PRSS27 DNAI7 PRKCQ PLPP7 NXF1 SLC8A3 CDA C22orf39 MPZL2 PPM1H SLC30A9 MACROH2A1 CCDC85A CFH TLE2 PATL2 ACTRT3 TOR1A SH3TC1 ZNF622 COG2 DHFR NAA20 NOX5 CDHR3 RXYLT1 USP39 BRINP3 CDK14 SLC6A5 ADPRH CEP15 ZNF816-ZNF321P PRSS51 DIRAS3 VWDE PIK3CB ACTA1 SPIN4 EEF1AKMT4 BPHL ARHGEF5 CIB4 BRINP2 CXXC1 TAX1BP3 STXBP4 FEZ1 PRSS3 PHLDA3 CST2 LYNX1 WFDC10B FLII ASB8 PTPRO PC HNRNPM LENG8 CHMP1B STIM1 AMH MED12 ACTC1 RBM43 ZNF774 SENP2 DCTN2 SLC7A4 ABHD17B TRNAU1AP MYOZ2 TFB2M DMRTC2 PLPP6 POLR1B FNDC10 GCFC2 IARS1 ST13 THOC3 CEBPG GTF3C6 CLIC6 TMEM150C RGS2 PCDHGB6 WDR81 GBA3 HSDL1 SYNGR1 IDH1 TMEM59 MRPL9 PBLD TRIM16 BTNL8 C1GALT1C1 AHRR FOXA1 KIAA1671 ASIC2 TBC1D32 IRS4 TACO1 CCL4 SRGAP1 SARS1 ZDHHC16 PLK2 NEK9 BCL10 TSPAN8 ELOVL3 GALE PAIP2B F3 F10 SLITRK6 UQCC4 SPO11 TP53TG3E MYH13 CLDN4 POPDC3 ARV1 SLC5A12 PRDM7 PI16 FAM163A TIMCC ZSCAN30 BTN2A2 CCT6B ATF7IP2 PHF19 FNDC4 OSBPL11 GSDMB PSME3IP1 YIPF7 SIRT3 AOPEP MAGEA8 U2AF1 CSRNP2 RHPN1 TOB1 GPN1 LRBA GLE1 FRRS1 FLNB OAZ1 CHST2 PRR5L SLC39A12 PLEKHA7 GK3 SHROOM2 RPTN NEURL2 EXT2 N4BP2L1 GART GOLGA8M EXOSC4 EPYC ZNF524 RGS20 ACTR5 H1-2 ARIH2 TMEM101 AIMP2 STOML2 SLC1A3 KLHL27 SNCAIP ANKRD29 FMOD XPNPEP1 FOXP2 PTPRC SLX1B RPS6KA1 HVCN1 SKA2 C3orf18 OVCH1 CTLA4 FKRP TTI2 PIP5K1C RASSF1 ADA TPH1 NDC1 FAM3B RAMP2 PLCD1 RHBDF2 RPL9 RNF25 PUDP FAABTP ILRUN DLL1 TCP11L1 ATAT1 HPSE APOBEC3G C1GALT1C1L STARD5 MMP9 METTL6 BEND5 BCL2L11 TXLNB ZRANB1 LNPK NEK11 MYOM3 ALDH3A2 PBX1 TMEM255B CRK PADI6 GABPB2 ZNF169 GSPT2 PPM1J SEMA3A IKZF2 DNAJB12 CRLF3 DLK1 PCCB ZNF853 STK32A PAK3 TSHZ2 PSG7 GPR119 CEP126 MLF2 MFHAS1 GPHN POLE HUS1 GNB3 TNFAIP3 STAR ZDHHC19 VANGL2 KCNRG PRRX2 PYROXD2 DTX4 TCEAL3 UQCC5 IP6K1 PEX2 MTO1 BDH2 FBXO46 KPNA1 CIMIP6 CDADC1 TNFRSF19 GYPE ZNF778 ARHGEF19 NCOA7 THAP11 CPE RUVBL1 LCA5 COA4 TAC1 TMEM86A BUD13 TRAPPC11 ORMDL3 ELL2 KCNMB3 SLC38A12 ABCA10 CPB2 SORBS2 LCN1 HILPDA TEDC2 AGL L3HYPDH SELENOP C5orf63 PILRA TMED9 CBFA2T3 ZNF354A TUBA8 MAP2K4 CUL4B TLE1 SYCP3 TTC39A MRPL57 CITED4 SUV39H2 ZNF726 SYTL4 NUDT15 KCNQ2 MSANTD7 TM9SF1 GSDMC SLC5A5 TRPM5 LSAMP ERG28 ZGLP1 NCOR2 GAL PLCG2 NXF3 TRAF1 MED1 ANGPT2 SLC25A27 UBE2L3 PPARGC1A SEC14L6 BOLL ZAR1 ADCY2 KIN ZNF304 HSPA12B ZNF792 OR52K1 FBLN7 ADPRM SMIM12 VLDLR HNRNPR CLPP CDS2 RIMS3 EFCAB10 BAX ZNF396 CCL3L1 BCO2 ZC3H11B SH3GL3 PRDM5 ZNF883 GPR34 THUMPD2 TXNRD3 NCOA3 C14orf132 PCDH10 MAP2K3 RXFP1 NODAL BCL11B PDZK1 ORC6 F8A2 IFNLR1 TECRL NOVA1 CCL20 MAN2B1 SCAMP3 SIRT4 C1orf141 LARP6 AQP2 TAF5L NPY1R ARHGAP44 VAPA ASCC1 RGS5 UTP11 MRRF LOXHD1 VARS2 WFDC10A ZNF474 WDR35 SLC16A9 SENP7 ZNF556 ADCK1 ASGR2 CCDC134 EAF2 LRRC32 CLMP MMP15 SMPD4 BIN3 MTFR2 IL20RA ARHGAP28 PTER AAR2 SUPT7L EFNB2 ARID3B HNRNPK GBE1 AP4M1 VPS8 SIGMAR1 NAA80 MTERF2 RPL8 MRPL24 COL4A5 FHIT PSMD10 TRAM1L1 TMEM185A FAIM2 TSPAN31 SIMC1 OR2V1 BIRC3 SERHL2 PDGFB PCDH9 LY75 ISCU ZNF404 RBM23 VSIR FARSA GOLT1A ZBED11 ACSL4 MTR
Column: 41467_2025_63011_MOESM4_ESM.xlsx-gsa_result-Unnamed_1

Paper: PMC12420802 (part 1 of 2)
